Gene lists read by software from the paper's tables and supplementary files (Rummagene). Names were converted to human gene symbols, whatever the organism studied; row order is not kept.

Genes (46): ACD ASXL1 BCOR BCORL1 BRAF CALR CBL CEBPA CSF3R CTC1 CUX1 DKC1 DNMT3A ETV6 EZH2 FLT3 GATA1 GATA2 GNAS IDH1 IDH2 JAK2 JAK3 KIT KRAS MDM4 MECOM MPL NAF1 NHP2 NOP10 NPM1 NRAS PARN PHF6 PIGA POT1 PPM1D PTPN11 RPA1 RTEL1 RUNX1 SAMD9 SAMD9L SF3B1 SRSF2
Column: BLOODA_ADV-2025-017860-mmc1.pdf-4-Gene

Genes (10): STAG2 TERT TET2 TINF2 TP53 U2AF1 WRAP53 WT1 ZCCHC8 ZRSR2
Column: BLOODA_ADV-2025-017860-mmc1.pdf-5-Gene

Paper: PMC12805271
